Paper: PMC6891961
Gene lists read by software from the paper's tables and supplementary files (Rummagene). Names were converted to human gene symbols, whatever the organism studied; row order is not kept.

Column: 12967_2019_Article_2151.nxml--Gene
Caption: tumor prognosis. Fifteen mRNAs were used to develop a predictive model for CRC (Table **2**)  Model information of prognostic mRNAsHRENDOUMFN2FASLGSHOC2VEGFAZFPM2HOXC6KLK10DDIT4LPGAT1BEX4DENND5BPHF20L1HSP90B1PSPC1
Genes (16): BEX4, DDIT4, DENND5B, ENDOU, FASLG, HOXC6, HR, HSP90B1, KLK10, LPGAT1, MFN2, PHF20L1, PSPC1, SHOC2, VEGFA, ZFPM2
